Source: Rummagene, which extracts columns of genes from supplementary tables. Genes are given as human symbols even where the study used another organism, and not in the table's order.

Genes (21): ABCA1 ACE ADIPOQ ADRB2 AGT AGTR1 APOA1 APOE CETP ESR1 GNB3 IL6 LIPC LPL LTA MTHFR NOS3 PPARG SELE SERPINE1 TNF
Column: AN20758251-03-052.nxml--Gene_symbol
Caption: Twenty-one of the genes found were associated with all of the CDC diseases **(Table 1)**  Syntropic genes for cardiovascular disease continuumABCA1ACEADIPOQADRB2AGTAGTR1APOA1APOECETPESR1GNB3IL6LIPCLPLLTAMTHFRNOS3PPARGSERPINE1SELETNF

Paper: PMC3347527
